Paper: PMC4654819
Gene lists read by software from the paper's tables and supplementary files (Rummagene). Names were converted to human gene symbols, whatever the organism studied; row order is not kept.

Column: 12864_2015_2179_MOESM3_ESM.xlsx-add_file3a-RefSeq_Down
Genes (372): SMC3, RARS2, CCT2, FPGT, TMEM87A, FSIP1, POLE2, ZNF85, NOL11, INTS8, H4C3, DHX15, MTHFD2, ZNF138, SLITRK4, LTN1, OXSM, MLF1, SRP72, ATP5F1C, CENPK, SCARF1, TFRC, ADH5, VPS35, POLR2B, COX7A2L, ARRDC3, IFT25, TRMT10A, AKR1C1, PSMA6, TMEM267, P4HA1, ZNF404, PEX2, MRPL50, AICDA, SPEF2, VPS45, COPB1, GALNT15, EAF2, MCEE, GNPDA2, TRMT10C, ASCC3, ENPP5, MED23, RPL7, IFNGR1, C1D, PCDHB9, TRAPPC13, PSMC6, SELENOP, UBE2B, NUP107, PHOSPHO2-KLHL23, NUDT12, PSMA3, ZFYVE16, EIF3E, TNIP3, PFDN5, CHMP5, HADHA, PPA2, GPN1, GAL3ST4, PCDHGA10, HSP90B1, MSMO1, DSG2, COX16, CLK1, CISD2, TTK, OGT, MTERF3, NCOA4, LRPPRC, TMEM183A, IDE, CAPZA2, INTS12, CEP20, G3BP1, TMEM161B, SUPT16H, SUCLA2, HEATR1, DNAJC28, ZSCAN12, ACTL6A, CD109, ATP8A1, MTHFD1, CCT6A, EML5, RPL22L1, CCT5, FSIP2, RNPC3, CLDND2, GLRB, ITGA2, KYAT3, GRAMD1C, NMD3, TMEM67, SNRPE, ACTR10, NSF, ITGB1, FKBP3, WDHD1, ANXA3, MITD1, BCAP29, HSPBAP1, C1GALT1C1, BTF3L4, NUP205, LRRC40, XRN2, MRPL32, NUP133, SPTLC1, COPA, GTF3C3, MATR3, VIRMA, TRAM1, SLC4A7, TXN, GART, GBP1, IPO11, CCNC, UFL1, MTBP, LARP7, ZNF596, PNPT1, MMP1, CKS2, NAE1, STEAP1, CFH, SUGCT, COPB2, PFDN4, IMMT, CTNNA1, ZNF117, SMARCA1, TWF1, EFCAB7, IMPA1, LMBRD1, TTC33, CCDC126, STXBP3, COPS4, HMGCR, STARD3NL, ETFRF1, AP3B1, RWDD3, LAMP2, SLC35A1, ATP6V1A, PRKDC, DNAJC8, YIPF5, SRR, GTF2H2C, EIF3M, AKAP12, MSH2, AP1S2, IARS1, CETN3, ENY2, MRPL47, MED21, CAPZA1, C8orf76, THAP1, ZCCHC10, POLK, LRRC49, NDUFS1, NPEPPS, ANXA1, CXCL8, CHAC2, TOP2A, ITGAX, COMMD10, COMMD8, LIPA, KLRC2, HSF2, EXOC6, ZFAND1, CENPQ, GSKIP, MRPL3, IDI1, IPO5, SLC16A4, RPL9, COG5, ZNF441, UBA2, PSMA4, HSPH1, WDR11, KANK4, STAM2, RIGI, CAND1, DCAF13, MCPH1, OSTC, MRPL13, AKR1B1, MTREX, WASHC4, TGDS, MRPS23, GFM1, XRCC5, RPL34, MBIP, PSMD1, WDR93, FRRS1, ADK, DDX60, CIAO2A, VMP1, HLTF, HSD17B4, DSC3, GEMIN5, NSMCE2, DCUN1D1, IFI44L, PHF5A, RAP1GDS1, VBP1, OAT, DDX1, RARS1, WDR36, ZDHHC13, RAD51AP1, SELENOF, METTL2B, MND1, MAD2L1, CGRRF1, ABCD3, SNX14, POPDC1, AXL, BZW1, SEL1L, GLMN, ABHD14A-ACY1, TXNDC9, NRIP3, SERINC1, ACSM3, ZFR, DNAJB9, NPHP1, ESD, ANKRD1, ORC3, ORC5, PSMA2, MYNN, NUDT13, TMX1, MMADHC, TRMT11, UBE2W, HSPA8, CDK1, NIFK, USP15, CLTC, SHROOM1, PDIA3, XRCC4, TTC8, YWHAE, TM9SF2, ACLY, SPA17, RSL24D1, RPL26, CRBN, NBN, CIP2A, ANKRD37, MDH1, HSPA13, RMP64, MPL, LIN9, APOBEC3A, SF3B1, MORC3, PALM2AKAP2, SLFN13, OSER1, KLRC3, PGK1, NOMO1, AKR1C3, ACTR6, IFIT1, PIK3C2G, WDR19, NOL10, WDR75, KLHL30, TNPO1, RAD21, DYNC2LI1, VTA1, DHX9, CARD6, RAET1E, LARS1, MIX23, TMEM126A, CCBE1, SINHCAF, NUP54, NDUFB5, ERGIC2, NOC3L, NUDCD1, NRAS, MRPL1, EPRS1, RNFT1, LILRB3, CCT4, CKAP5, NLRP3, MNAT1, MOB4, PNN, FFAR4, GIN1, CSE1L, HAT1, SGO2, DSG3, OMA1, UBA3, APOBEC3F, FAM47E, NAT1, CFAP300

Column: 12864_2015_2179_MOESM3_ESM.xlsx-add_file3a-RefSeq_UP
Genes (143): C1QTNF6, NFATC4, NLGN2, RUNDC3A, NR1H3, FAM131C, ATOSB, SLC25A23, ZNF497, USH1G, PCIF1, FAM184A, EEPD1, EPN1, STARD10, APC2, ANKRD16, SAMD4B, ABHD16B, KCNQ1, SLC68A1, LRFN3, IKBKE, FOXI3, ETNK2, FASTKD4, KCTD13, PKD1L1, SLC16A13, EVI5L, PHC2, MAP7D1, CPLX1, MYBL2, PITPNM1, SMG5, MEIS3, HES4, SLC38A7, CCDC102A, E2F2, H3-5, GALR2, SHB, H2AC7, SKIDA1, PTMS, POMGNT2, SORBS3, EIF5AL1, SOX11, FGFRL1, TGFBR3L, UBOX5, TRAF7, SEPTIN3, DGKZ, PREX1, SNX33, PARD6A, TTLL4, DAAM2, DDAH2, ATP13A2, PRR7, HPS4, DMTN, PIK3R2, GSTM3, LY6G5C, ZC3H12A, STK32C, KLHL23, CTNND2, CSPG4, SPNS2, ARSI, ARHGAP27, MOSPD3, HDAC5, RFXANK, PCBP3, DIPK1B, UNC79, CITED1, USP35, FBXO41, GPR153, HSD17B1, VWF, TRIM39-RPP21, EFNB3, SLC25A35, MAZ, KIF3C, IPO13, BSCL2, MAP3K14, SRRM3, PAQR4, GGT1, ETV4, MTUS2, LOXL4, ASIC1, HIC1, DAGLA, CD22, RARA, FUZ, HPS1, CPNE2, ARAF, ZNF771, KCNC4, XRCC3, KATNB1, UPP1, SLC27A4, NDST2, RBM38, LRP2, RASD2, MON1A, CEBPA, TMEM129, MIGA2, CDR2L, NPFF, IFRD2, RNF157, RPH3AL, KIAA0319, NECTIN1, C2CD2L, TP53INP2, CCDC28B, CUEDC1, POLR2J3, PDLIM2, PPP2R5B, SCAP, HIPK2

Column: 12864_2015_2179_MOESM5_ESM.xlsx-Sheet1-gene_id; 12864_2015_2179_MOESM5_ESM.xlsx-Sheet1-gene_short_name
Genes (130): INAFM1, TPD52, GGA1, NET1, MFAP2, PRXL2A, SLC16A3, ADCY5, SOCS2, SPAG9, PRKAR1A, AMPD3, ARHGAP45, ATP6V0A4, PDPN, SLC67A1, PTHLH, MOCS2, DIXDC1, PTPRE, LTBP1, E2F8, ACVR1B, SERPINA1, DPYSL3, DHRS4L2, CAB39L, P2RY2, SMARCD3, SERPINB7, WDR81, RAD1, TJP2, ACTA2, CES4A, TFEB, TMPRSS3, MAST4, NFATC2, PDE4DIP, AR, LAMA3, TCHP, MAT2B, TMEM216, SMAD6, TNFAIP8, ZNF239, SLC44A2, TMCC1, ZNF623, OSGIN2, SLC26A6, RUNX1, GJB3, SFMBT2, ANK3, SHC1, UNG, ARRDC2, PALLD, RCAN1, GPBP1, ARAP1, GALE, RBBP8, CCND3, BBIP1, MOSPD3, NCOA7, TCIRG1, UBXN6, MORN4, PRELID2, RNF19A, AP4B1, NHSL3, P2RY6, ATXN7, CORO1B, STARD13, KIFC3, IL15RA, KANK1, TRMT1, LNX1, DUT, ZFYVE28, ST6GAL1, CAMKK1, COMT, NOL4L, WDSUB1, SPECC1, ZNF200, WNT5B, TPM4, ZNF385A, EDA2R, JARID2, VAV3, LYPD1, RHOU, TSC22D3, RGS3, MDK, TCEAL1, RALGDS, SLC43A1, RBFOX2, CHN1, PLEKHG4, CYFIP2, TRAK1, ALS2CL, ECE1, SLC11A2, RARG, TJP3, SLC35C1, LETM2, RASSF7, ARID5B, HDHD5, NEDD4L, RTKN, RNF38, TMEM254, SH3KBP1, UGP2

Column: 12864_2015_2179_MOESM4_ESM.xlsx-Sheet1-gene_id; 12864_2015_2179_MOESM4_ESM.xlsx-Sheet1-gene_short_name
Genes (134): POP5, TMEM79, SLC25A25, ARHGAP32, STARD13, KDM4C, PDE4DIP, CD14, PRPSAP2, SEC13, PALLD, SLC44A2, MAT2B, LGALS8, ZFYVE28, NSUN4, SH2B1, BCAR1, TCIRG1, ASTN2, SETMAR, MNMIP1, GGA1, LAMA3, PPP1R12A, PLEC, TMEM164, ARHGEF3, DPYSL3, PAK6, ZNF623, CHN1, HRH1, TNFAIP8, COL4A6, GALE, RBFOX2, GABBR1, CRELD1, MGAT1, SERPINA1, SLC43A1, LTBP1, RBPJ, TMUB2, PLAC8, ECE1, MAGED1, TPD52, TINAGL1, MAST4, CLDN7, TK2, UGP2, MME, SPATS2L, ABL2, LIN54, PLAAT3, DUT, ZNF185, RERE, DNMT3A, YPEL3, MECOM, FBLIM1, TMPRSS3, NEDD4, GPSM1, AHCYL2, PYM1, NEDD4L, RIN2, NABP1, POC5, PRKAG2, TP53BP1, SH3KBP1, ALDH3B2, WDR45, PALM2AKAP2, RARG, KCNJ15, TMEM250, SH3BP2, TPM4, WNT5A, ZNRF3, ARAP1, DNAH14, PTPRB, EVI5L, RASSF7, CAB39L, POPDC3, DGKA, SLC35C1, CHST15, SLC25A22, YY1AP1, PIK3R1, RUNX1, RGS3, ATP6V0A4, SHC1, PRLR, NHSL3, SULF2, PHLDB2, MOCS2, E2F8, MRAS, LTBP4, ARHGAP45, GGT1, MIEF2, DOCK9, ACTA2, TSPAN4, COMT, LOX, CDH4, RHOU, PTGR1, RAB27A, KEAP1, CCND3, PDP1, DHRS4L2, FBH1, BID, TMCC1, TMEM216, RABGAP1L
